Paper: PMC9325857
Gene lists read by software from the paper's tables and supplementary files (Rummagene). Names were converted to human gene symbols, whatever the organism studied; row order is not kept.

Column: 204_2022_3318_MOESM3_ESM.xlsx-DON_vs_Control-Supplemental_Table_S3a
Caption: Supplementary file3 Table S3: Identification and quantification of proteins in the label-free LC-MS/MS approach (one sheet per mycotoxin, starting with the significantly regulated DAPs) (XLSX 318 KB)
Genes (1081): A1BG, AAMDC, AARS1, AARSD1, ABAT, ABCB1, ABCG2, ABHD14B, ACADM, ACADSB, ACAT1, ACAT2, ACBD3, ACE, ACO1, ACO2, ACOT4, ACOT7, ACOX1, ACP1, ACSL3, ACSL5, ACTG2, ACTL6A, ACTN2, ACTN4, ACTR1A, ACTR1B, ADA, ADCY3, ADD3, ADH5, ADK, ADSL, ADSS2, AFM, AGR2, AGT, AHCY, AHCYL1, AHNAK, AHSA1, AHSG, AIF1, AIFM1, AIMP1, AIMP2, AK1, AK2, AK3, AKR1B1, AKR7A2, ALB, ALCAM, ALDH16A1, ALDH18A1, ALDH1A1, ALDH1A3, ALDH2, ALDH3A2, ALDH6A1, ALDH9A1, ALDOA, ALDOB, ALDOC, ALOX15, AMBP, ANK3, ANKFY1, ANP32A, ANP32B, ANP32E, ANPEP, ANXA1, ANXA11, ANXA2, ANXA4, ANXA5, ANXA6, ANXA7, AP1B1, AP1G1, AP2A1, AP2B1, AP2M1, APEH, APEX1, API5, APOA1, APOA4, APOB, APOH, APRT, ARCN1, ARF3, ARF4, ARFIP1, ARHGDIA, ARHGDIB, ARPC1A, ARPC1B, ARPC2, ARPC3, ARPC4, ARPC5, AS3MT, ASL, ASRGL1, ASS1, ATIC, ATOX1, ATP1A1, ATP1B1, ATP2A2, ATP2B1, ATP5F1A, ATP5F1B, ATP5F1C, ATP5F1D, ATP5MG, ATP5PD, ATP6V1A, ATP6V1C1, ATP6V1E1, ATP6V1F, ATP6V1G1, BAIAP2L1, BASP1, BAX, BCAM, BCL2L13, BCL2L15, BCO1, BDH2, BKGD, BLMH, BLVRB, BPNT1, BTD, BTF3, BUB3, C1QBP, C3, C4A, C4BPA, C5, C7, C8A, CA1, CA2, CACYBP, CALM3, CALML4, CALR, CALU, CANX, CAP1, CAPN2, CAPNS1, CAPZA1, CASK, CASP1, CASP3, CASP6, CASP7, CAST, CAT, CAVIN1, CAVIN2, CBX1, CBX3, CCAR1, CCAR2, CCDC6, CCT2, CCT3, CCT4, CCT5, CCT6A, CCT7, CD14, CD2AP, CD44, CD47, CDC37, CDC42, CDH1, CDH17, CDHR2, CDHR5, CES3, CFB, CFD, CFH, CFL1, CGN, CHGA, CHMP4B, CHORDC1, CIAO1, CIB1, CKB, CKM, CKMT1A, CLCA1, CLCA4, CLEC3B, CLIC1, CLIC4, CLIC5, CLINT1, CLTA, CLTC, CLU, CMPK1, CNDP2, CNIH2, CNN1, CNN2, CNP, CNPY2, COL1A1, COL3A1, COMT, COPA, COPB1, COPB2, COPE, COPG1, COPS4, COPZ1, CORO1A, CORO1B, CORO1C, CORO2A, COTL1, COX5B, CPPED1, CPSF7, CRK, CRKL, CRYZ, CS, CSE1L, CSNK2A1, CSRP1, CTBP1, CTNNA1, CTNND1, CTSB, CTSZ, CTTN, CYB5A, CYCS, CYFIP1, CYRIB, CZIB, DAO, DBI, DBNL, DCPS, DCTN1, DCTN2, DCUN1D1, DDAH1, DDAH2, DDB1, DDC, DDT, DDX1, DDX17, DDX21, DDX3X, DDX5, DDX6, DEK, DENR, DERA, DHRS1, DHX15, DHX9, DLD, DLG1, DLGAP4, DLST, DNAJA1, DNAJA2, DNAJB1, DNAJC8, DNM1L, DNM2, DPP3, DPP4, DPP9, DPYD, DRG1, DSC2, DSG2, DTD2, DUSP3, DYNC1H1, DYNC1I2, DYNLRB1, ECH1, ECHDC1, ECM1, EDF1, EEF1A1, EEF1B2, EEF1D, EEF1E1, EEF1G, EEF2, EFEMP1, EFHD2, EFTUD2, EHD1, EHD2, EHD4, EIF1, EIF2A, EIF2S1, EIF2S3, EIF3A, EIF3B, EIF3C, EIF3D, EIF3F, EIF3G, EIF3H, EIF3I, EIF3J, EIF3L, EIF4A1, EIF4A2, EIF4E, EIF4G1, EIF5, EIF5A, EIF5B, EIF6, ELAVL1, ELOB, ELOC, EML2, EML4, ENOPH1, ENPEP, ENPP3, ENTPD5, EPCAM, EPHX1, EPRS1, EPS15, EPS8L2, EPS8L3, ERH, ERP29, ERP44, ESD, ETF1, ETFA, ETFB, EWSR1, EZR, F2, F9, FABP1, FABP2, FABP3, FABP5, FADD, FAH, FAM234A, FARSA, FARSB, FASN, FBLN1, FBP2, FCGBP, FCN2, FDPS, FERMT3, FGA, FGB, FGG, FH, FHL1, FIS1, FKBP1A, FKBP2, FKBP3, FLNC, FMC1-LUC7L2, FNTA, FSCN1, FTH1, FUBP1, FUS, G3BP1, G6PD, GABARAPL2, GALE, GANAB, GAPDH, GBE1, GBP1, GC, GDI1, GDI2, GFPT1, GFUS, GIMAP4, GK, GLO1, GLOD4, GLOD5, GLRX, GLRX3, GLUD1, GMDS, GMPPB, GMPR, GMPR2, GMPS, GNAI2, GNAI3, GNB1, GNPDA2, GORASP2, GOT1, GPA33, GPD1, GPD1L, GPHN, GPX1, GRB2, GRHPR, GSDMB, GSK3A, GSKIP, GSN, GSR, GSS, GSTA1, GSTK1, GSTM3, GSTP1, GTPBP1, GUK1, GZMA, H1-3, H2AZ2, H3-3A, HAAO, HADH, HADHB, HAGH, HARS1, HBB, HCLS1, HDGF, HDLBP, HECA, HEPH, HIP1R, HKDC1, HMBS, HMGB1, HMGB2, HNMT, HNRNPA1, HNRNPA2B1, HNRNPAB, HNRNPC, HNRNPD, HNRNPDL, HNRNPF, HNRNPH1, HNRNPH3, HNRNPK, HNRNPM, HNRNPR, HP, HP1BP3, HPRT1, HPX, HSD17B10, HSD17B11, HSD17B12, HSD17B4, HSP90AA1, HSP90AB1, HSPA1A, HSPA5, HSPA9, HSPB1, HSPB6, HSPH1, HTATIP2, HYOU1, IAH1, IDH1, IDH2, IDI1, IFI30, IFI35, IGBP1, ILF2, ILF3, IMPA1, INPP1, IPO7, IQGAP1, IQGAP2, IRF3, IRGQ, ISOC1, ITIH1, ITIH2, ITPA, JCHAIN, JUP, KCTD12, KHDRBS1, KHK, KHSRP, KIF5B, KLKB1, KNG1, KPNA3, KPNA4, KPNB1, KRT18, KRT20, KTN1, KYAT3, LANCL1, LAP3, LARS1, LASP1, LCP1, LCT, LDHB, LDHD, LGALS1, LGALS3, LGALS3BP, LGALS9, LIMA1, LIN7C, LMNA, LMNB1, LMNB2, LMO7, LPP, LRG1, LSM2, LSM3, LSM8, LSP1, LTA4H, LTF, LUM, LXN, LYPLA1, LYZ, LZIC, MANF, MAOA, MAP2K2, MAP4, MAPK1, MAPRE1, MARCKS, MAT2A, MATR3, MCM3, MCM6, MDH1, MDH2, ME1, METAP2, MIEN1, MIF, MIX23, MME, MMP1, MOB4, MOV10, MPP1, MRI1, MRPL12, MSN, MTAP, MTHFD1, MTTP, MUC2, MYH14, MYL6B, MYLK, MYO1D, MYO7B, MZB1, NAALADL1, NACA, NADSYN1, NANS, NAP1L1, NAP1L4, NARS1, NAXD, NAXE, NDUFS3, NDUFV2, NHERF1, NIT1, NIT2, NMI, NMT1, NPC1L1, NPEPPS, NPLOC4, NPM1, NPM3, NQO2, NSF, NSFL1C, NT5C3A, NT5DC1, NUCB1, NUCLEOLIN, NUDT5, NUMA1, NUTF2, OGDH, OGN, OLA1, OTC, P4HB, PA2G4, PABPC1, PACSIN2, PAFAH1B1, PAFAH1B2, PAFAH1B3, PAICS, PAK1, PAK2, PALLD, PAPSS1, PARK7, PARP3, PARVA, PBDC1, PCBP1, PCBP2, PCK1, PCK2, PCMT1, PCOLCE, PDAP1, PDCD5, PDHB, PDIA4, PDLIM1, PDLIM3, PDLIM5, PDLIM7, PDXDC1, PDZK1, PEBP1, PEPD, PFDN1, PFDN2, PFDN5, PFDN6, PFKP, PFN1, PGAM1, PGK1, PGLS, PGM1, PGM2, PGM5, PGP, PHB1, PHF5A, PHPT1, PICALM, PITPNA, PITPNB, PKM, PKP2, PLAA, PLCG2, PLEC, PLG, PLIN3, PLPBP, PML, PMM2, PNLIPRP2, PNP, PNPO, POLR2H, PON1, POR, PPA1, PPA2, PPCS, PPID, PPIH, PPM1A, PPM1B, PPM1G, PPP1CA, PPP1CC, PPP1R12B, PPP1R16A, PPP1R7, PPP2R1A, PPP2R2A, PPP3R1, PRDX1, PRDX2, PRDX3, PRDX4, PRDX5, PREP, PRKACA, PRKAR1A, PRKAR2A, PRKCD, PRMT1, PROC, PRP4K, PRPF19, PRPF8, PSAP, PSMA1, PSMA2, PSMA3, PSMA4, PSMA6, PSMB10, PSMB2, PSMB3, PSMB8, PSMB9, PSMC2, PSMC4, PSMC6, PSMD1, PSMD11, PSMD12, PSMD3, PSMD4, PSMD9, PSME1, PTBP1, PTGES3, PTGR1, PTGR2, PTPA, PTPN6, PUF60, PYCARD, PYCR3, PYGB, PYGM, PZP, QDPR, QSOX1, RAB11B, RAB14, RAB1A, RAB27B, RAB2A, RAB5C, RAB6A, RAB7A, RAC1, RAC2, RACK1, RAD23B, RALY, RAN, RANBP1, RANGAP1, RAP1B, RAP1GDS1, RARS1, RBBP4, RBKS, RBM39, RBMX, RBP2, RBP4, RCN2, RCN3, RDX, REEP5, REXO2, RGN, RHOA, RHOG, RIDA, RMDN1, RNF114, RNH1, RNPEP, RPA1, RPE, RPL10A, RPL12, RPL13A, RPL14, RPL15, RPL17-C18orf32, RPL18, RPL18A, RPL22, RPL23, RPL23A, RPL24, RPL27, RPL27A, RPL28, RPL3, RPL30, RPL32, RPL34, RPL4, RPL6, RPL7, RPL7A, RPL9, RPLP0, RPN1, RPS11, RPS15A, RPS17, RPS18, RPS19, RPS2, RPS20, RPS21, RPS23, RPS24, RPS27, RPS28, RPS3, RPS3A, RPS4X, RPS5, RPS6, RPS7, RPS8, RPS9, RPSA, RRAGC, RRBP1, RSU1, RTCB, RTRAF, RUVBL1, S100A14, S100G, SAE1, SAFB, SBDS, SCIN, SCN2A, SDHB, SDSL, SEC13, SEC14L2, SEC23A, SEC24C, SEC31A, SELENBP1, SEPHS2, SEPTIN11, SEPTIN2, SEPTIN6, SEPTIN9, SERBP1, SERPINA1, SERPINA7, SERPINB1, SERPINB9, SERPINC1, SERPIND1, SERPINF1, SERPINF2, SET, SF3A1, SF3B1, SF3B4, SF3B6, SFPQ, SGTA, SH3BGRL, SH3BGRL3, SHMT1, SI, SKIC8, SKP1, SLC12A2, SLC27A4, SLC5A1, SLC6A19, SMIM24, SMS, SMTN, SND1, SNRNP200, SNRPA, SNRPA1, SNRPD2, SNRPE, SNRPG, SNRPN, SNX1, SNX2, SNX5, SNX6, SNX9, SOD1, SORBS1, SORBS2, SORD, SPINK4, SPR, SPTAN1, SRI, SRRM2, SRSF1, SRSF11, SRSF3, SRSF6, SRSF7, SSB, ST13, ST14, STAMBP, STARD10, STAT1, STAT2, STAT3, STAU1, STK24, STMN1, STOM, STRAP, STX12, STX7, STXBP2, SUB1, SUCLG1, SUCLG2, SUGT1, SUPT16H, SUPT5H, SYNCRIP, SYNM, SYNPO2, TAGLN, TAGLN2, TALDO1, TAP1, TBC1D23, TBCA, TBCB, TBCC, TBL1XR1, TCEA1, TCP1, TDP2, TF, TFF3, THBS1, THBS4, THRAP3, TIAL1, TIMM13, TJP2, TMOD3, TNPO1, TNS1, TNXB, TOM1, TOP1, TPD52, TPI1, TPK1, TPM1, TPM2, TPM3, TPM4, TPP2, TPPP3, TPR, TPT1, TRA2B, TRAP1, TRAPPC3L, TRIM25, TRIM28, TRIM31, TRNT1, TSFM, TSLIG1, TSLIG3A, TST, TSTD1, TTC38, TTLL12, TUBB, TWF1, TWF2, TXN, TXN2, TXNDC17, TXNDC5, TXNL1, TXNRD1, U2AF1, U2AF2, UAP1, UAP1L1, UBAP2L, UBE2D2, UBE2L3, UBE2M, UBE2NL, UBE2V1, UCHL1, UCHL3, UFM1, UGDH, UGP2, UGT1A6, UMPS, UPF1, UPP1, USH1C, USO1, USP14, USP15, USP47, VAPA, VAPB, VARS2, VASP, VAT1, VBP1, VCL, VCP, VDAC1, VIL1, VIM, VPS29, VPS4B, VTA1, VTN, WARS1, WDR1, WDR77, XIAP, XPO1, XPO5, XPO7, YARS1, YWHAG, YWHAH, YWHAQ, ZC3H15, ZCCHC10, ZNF207

Column: 204_2022_3318_MOESM3_ESM.xlsx-NX_vs_Control-Supplemental_Table_S3b
Caption: Supplementary file3 Table S3: Identification and quantification of proteins in the label-free LC-MS/MS approach (one sheet per mycotoxin, starting with the significantly regulated DAPs) (XLSX 318 KB)
Genes (1083): A1BG, AAMDC, AARS1, AARSD1, ABAT, ABCB1, ABCG2, ABHD14B, ACADM, ACAT1, ACAT2, ACBD3, ACE, ACO1, ACO2, ACOT4, ACOT7, ACOX1, ACP1, ACSL3, ACSL5, ACTG2, ACTL6A, ACTN2, ACTN4, ACTR1A, ACTR1B, ADA, ADCY3, ADD3, ADH5, ADK, ADSL, ADSS2, AFM, AGR2, AGT, AHCY, AHCYL1, AHNAK, AHSA1, AHSG, AIF1, AIFM1, AIMP1, AIMP2, AK1, AK2, AK3, AKR1B1, AKR7A2, ALB, ALCAM, ALDH16A1, ALDH18A1, ALDH1A1, ALDH1A3, ALDH2, ALDH3A2, ALDH6A1, ALDH9A1, ALDOA, ALDOB, ALDOC, ALOX15, AMBP, ANK3, ANKFY1, ANP32A, ANP32B, ANP32E, ANPEP, ANXA1, ANXA11, ANXA2, ANXA4, ANXA5, ANXA6, ANXA7, AP1B1, AP1G1, AP2A1, AP2B1, AP2M1, APEH, APEX1, API5, APOA1, APOA4, APOB, APOH, APRT, ARCN1, ARF3, ARF4, ARFIP1, ARHGDIA, ARHGDIB, ARPC1A, ARPC1B, ARPC2, ARPC3, ARPC4, ARPC5, AS3MT, ASL, ASRGL1, ASS1, ATIC, ATOX1, ATP1A1, ATP1B1, ATP2A2, ATP2B1, ATP5F1A, ATP5F1B, ATP5F1C, ATP5F1D, ATP5MG, ATP5PD, ATP6V1A, ATP6V1C1, ATP6V1E1, ATP6V1F, ATP6V1G1, BAIAP2L1, BASP1, BAX, BCAM, BCL2L13, BCL2L15, BCO1, BDH2, BKGD, BLMH, BLVRB, BPNT1, BTD, BTF3, BUB3, C1QBP, C3, C4A, C4BPA, C5, C7, C8A, CA1, CA2, CACYBP, CALM3, CALML4, CALR, CALU, CANX, CAP1, CAPN2, CAPNS1, CAPZA1, CASK, CASP1, CASP3, CASP6, CASP7, CAST, CAT, CAVIN1, CAVIN2, CBX1, CBX3, CCAR1, CCAR2, CCDC6, CCT2, CCT3, CCT4, CCT5, CCT6A, CCT7, CD14, CD2AP, CD44, CD47, CDC37, CDC42, CDH1, CDH17, CDHR2, CDHR5, CES3, CFB, CFD, CFH, CFL1, CGN, CHGA, CHMP4B, CHORDC1, CIAO1, CIB1, CKB, CKM, CKMT1A, CLCA1, CLCA4, CLEC3B, CLIC1, CLIC4, CLIC5, CLINT1, CLTA, CLTC, CLU, CMPK1, CNDP2, CNIH2, CNN1, CNN2, CNP, CNPY2, COL1A1, COL3A1, COMT, COPA, COPB1, COPB2, COPE, COPG1, COPS4, COPZ1, CORO1A, CORO1B, CORO1C, CORO2A, COTL1, COX5B, CPPED1, CPSF7, CRK, CRKL, CRYZ, CS, CSE1L, CSNK2A1, CSRP1, CTBP1, CTNNA1, CTNND1, CTSB, CTSZ, CTTN, CYB5A, CYCS, CYFIP1, CYRIB, CZIB, DAO, DBI, DBNL, DCPS, DCTN1, DCTN2, DCUN1D1, DDAH1, DDAH2, DDB1, DDC, DDT, DDX1, DDX17, DDX21, DDX3X, DDX5, DDX6, DEK, DENR, DERA, DES, DHRS1, DHX15, DHX9, DLD, DLG1, DLGAP4, DLST, DNAJA1, DNAJA2, DNAJB1, DNAJC8, DNM1L, DNM2, DPP3, DPP4, DPP9, DPYD, DRG1, DSC2, DSG2, DTD2, DUSP3, DYNC1H1, DYNC1I2, DYNLRB1, ECH1, ECHDC1, ECM1, EDF1, EEF1A1, EEF1B2, EEF1D, EEF1E1, EEF1G, EEF2, EFEMP1, EFHD2, EFTUD2, EHD1, EHD2, EHD4, EIF1, EIF2A, EIF2S1, EIF2S3, EIF3A, EIF3B, EIF3C, EIF3D, EIF3F, EIF3G, EIF3H, EIF3I, EIF3J, EIF3L, EIF4A1, EIF4A2, EIF4E, EIF4G1, EIF5, EIF5A, EIF5B, EIF6, ELAVL1, ELOB, ELOC, EML2, EML4, ENOPH1, ENPEP, ENPP3, ENTPD5, EPCAM, EPHX1, EPRS1, EPS15, EPS8L2, EPS8L3, ERH, ERP29, ERP44, ESD, ETF1, ETFA, ETFB, EWSR1, EZR, F2, F9, FABP1, FABP2, FABP3, FABP4, FABP5, FADD, FAH, FAM234A, FARSA, FARSB, FASN, FBLN1, FBP2, FCGBP, FCN2, FDPS, FERMT3, FGA, FGB, FGG, FH, FHL1, FIS1, FKBP1A, FKBP2, FKBP3, FLNC, FMC1-LUC7L2, FNTA, FSCN1, FTH1, FUBP1, FUS, G3BP1, G6PD, GABARAPL2, GALE, GANAB, GAPDH, GBE1, GBP1, GC, GDI1, GDI2, GFPT1, GFUS, GIMAP4, GK, GLO1, GLOD4, GLOD5, GLRX, GLRX3, GLUD1, GMDS, GMPPB, GMPR, GMPR2, GMPS, GNAI2, GNAI3, GNB1, GNPDA2, GORASP2, GOT1, GPA33, GPD1, GPD1L, GPHN, GPX1, GRB2, GRHPR, GSDMB, GSK3A, GSKIP, GSN, GSR, GSS, GSTA1, GSTK1, GSTM3, GSTP1, GUK1, GZMA, H1-3, H2AZ2, H3-3A, HAAO, HADH, HADHB, HAGH, HARS1, HBB, HCLS1, HDGF, HDLBP, HECA, HEPH, HIP1R, HKDC1, HMBS, HMGB1, HMGB2, HNMT, HNRNPA1, HNRNPA2B1, HNRNPAB, HNRNPC, HNRNPD, HNRNPDL, HNRNPF, HNRNPH1, HNRNPH3, HNRNPK, HNRNPM, HNRNPR, HP, HP1BP3, HPRT1, HPX, HSD17B10, HSD17B11, HSD17B12, HSD17B4, HSP90AA1, HSP90AB1, HSPA1A, HSPA5, HSPA9, HSPB1, HSPB6, HSPH1, HTATIP2, HYOU1, IAH1, IDH1, IDH2, IDI1, IFI30, IFI35, IGBP1, ILF2, ILF3, IMPA1, INPP1, IPO7, IQGAP1, IQGAP2, IRF3, IRGQ, ISOC1, ITIH1, ITIH2, ITPA, JCHAIN, JUP, KCTD12, KHDRBS1, KHK, KHSRP, KIF5B, KLKB1, KNG1, KPNA3, KPNA4, KPNB1, KRT14, KRT18, KRT20, KTN1, KYAT3, LANCL1, LAP3, LARS1, LASP1, LCP1, LCT, LDHB, LDHD, LGALS1, LGALS3, LGALS3BP, LGALS9, LIMA1, LIN7C, LMNA, LMNB1, LMNB2, LMO7, LPP, LRG1, LSM2, LSM3, LSM8, LSP1, LTA4H, LTF, LUM, LXN, LYPLA1, LYZ, LZIC, MANF, MAOA, MAP2K2, MAP4, MAPK1, MAPRE1, MARCKS, MAT2A, MATR3, MCM3, MCM6, MDH1, MDH2, ME1, METAP2, MIEN1, MIF, MIX23, MME, MMP1, MOB4, MOV10, MPP1, MRI1, MRPL12, MSN, MTAP, MTHFD1, MTTP, MUC2, MYH14, MYL6B, MYLK, MYO1D, MYO7B, MZB1, NAALADL1, NACA, NADSYN1, NANS, NAP1L1, NAP1L4, NARS1, NAXD, NAXE, NDUFS3, NDUFV2, NHERF1, NIT1, NIT2, NMI, NMT1, NPC1L1, NPEPPS, NPLOC4, NPM1, NPM3, NQO2, NSF, NSFL1C, NT5C3A, NT5DC1, NUCB1, NUCLEOLIN, NUDT5, NUMA1, NUTF2, OGDH, OGN, OLA1, OTC, P4HB, PA2G4, PABPC1, PACSIN2, PAFAH1B1, PAFAH1B2, PAFAH1B3, PAICS, PAK1, PAK2, PALLD, PAPSS1, PARK7, PARP3, PARVA, PBDC1, PCBP1, PCBP2, PCK1, PCK2, PCMT1, PCOLCE, PDAP1, PDCD5, PDHB, PDIA4, PDLIM1, PDLIM3, PDLIM5, PDLIM7, PDXDC1, PDZK1, PEBP1, PEPD, PFDN1, PFDN2, PFDN5, PFDN6, PFKP, PFN1, PGAM1, PGK1, PGLS, PGM1, PGM2, PGM5, PGP, PHB1, PHF5A, PHPT1, PICALM, PITPNA, PITPNB, PKM, PKP2, PLAA, PLCG2, PLEC, PLG, PLIN3, PLPBP, PML, PMM2, PNLIPRP2, PNP, PNPO, POLR2H, PON1, PPA1, PPA2, PPCS, PPID, PPIH, PPM1A, PPM1B, PPM1G, PPP1CA, PPP1CC, PPP1R12B, PPP1R16A, PPP1R7, PPP2R1A, PPP2R2A, PPP3R1, PRDX1, PRDX2, PRDX3, PRDX4, PRDX5, PREP, PRKACA, PRKAR1A, PRKAR2A, PRKCD, PRMT1, PROC, PRP4K, PRPF19, PRPF8, PSAP, PSMA1, PSMA2, PSMA3, PSMA4, PSMA6, PSMB10, PSMB2, PSMB3, PSMB8, PSMB9, PSMC2, PSMC4, PSMC6, PSMD1, PSMD11, PSMD12, PSMD3, PSMD4, PSMD9, PSME1, PTBP1, PTGES3, PTGR1, PTGR2, PTPA, PTPN6, PUF60, PYCARD, PYCR3, PYGB, PYGM, PZP, QDPR, QSOX1, RAB11B, RAB14, RAB1A, RAB27B, RAB2A, RAB5C, RAB6A, RAB7A, RAC1, RAC2, RACK1, RAD23B, RALY, RAN, RANBP1, RANGAP1, RAP1B, RAP1GDS1, RARS1, RBBP4, RBKS, RBM39, RBMX, RBP2, RBP4, RCN2, RCN3, RDX, REEP5, REXO2, RGN, RHOA, RHOG, RIDA, RMDN1, RNF114, RNH1, RNPEP, RPA1, RPE, RPL10A, RPL12, RPL13A, RPL14, RPL15, RPL17-C18orf32, RPL18, RPL18A, RPL22, RPL23, RPL23A, RPL24, RPL27, RPL27A, RPL28, RPL3, RPL30, RPL32, RPL34, RPL4, RPL6, RPL7, RPL7A, RPL9, RPLP0, RPN1, RPS11, RPS15A, RPS17, RPS18, RPS19, RPS2, RPS20, RPS21, RPS23, RPS24, RPS27, RPS28, RPS3, RPS3A, RPS4X, RPS5, RPS6, RPS7, RPS8, RPS9, RPSA, RRAGC, RRBP1, RSU1, RTCB, RTRAF, RUVBL1, S100A14, S100G, SAE1, SAFB, SBDS, SCIN, SCN2A, SDHB, SDSL, SEC13, SEC14L2, SEC23A, SEC24C, SEC31A, SELENBP1, SEPHS2, SEPTIN11, SEPTIN2, SEPTIN6, SEPTIN9, SERBP1, SERPINA1, SERPINA7, SERPINB1, SERPINB9, SERPINC1, SERPIND1, SERPINF1, SERPINF2, SET, SF3A1, SF3B1, SF3B4, SF3B6, SFPQ, SGTA, SH3BGRL, SH3BGRL3, SHMT1, SI, SKIC8, SKP1, SLC12A2, SLC25A5, SLC27A4, SLC5A1, SLC6A19, SMIM24, SMS, SMTN, SND1, SNRNP200, SNRPA, SNRPA1, SNRPD2, SNRPE, SNRPG, SNRPN, SNX1, SNX2, SNX5, SNX6, SNX9, SOD1, SORBS1, SORBS2, SORD, SPINK4, SPR, SPTAN1, SRI, SRRM2, SRSF1, SRSF11, SRSF3, SRSF6, SRSF7, SSB, ST13, ST14, STAMBP, STARD10, STAT1, STAT2, STAT3, STAU1, STIP1, STK24, STMN1, STOM, STRAP, STX12, STX7, STXBP2, SUB1, SUCLG1, SUCLG2, SUGT1, SUPT16H, SUPT5H, SYNCRIP, SYNM, SYNPO2, TAGLN, TAGLN2, TALDO1, TAP1, TBC1D23, TBCA, TBCB, TBCC, TBL1XR1, TCEA1, TCP1, TDP2, TF, TFF3, THBS1, THBS4, THRAP3, TIAL1, TIMM13, TJP2, TMOD3, TNPO1, TNS1, TNXB, TOM1, TOP1, TPD52, TPI1, TPK1, TPM1, TPM2, TPM3, TPM4, TPP2, TPPP3, TPR, TPT1, TRA2B, TRAP1, TRAPPC3L, TRIM25, TRIM28, TRIM31, TRNT1, TSFM, TSLIG1, TSLIG3A, TST, TSTD1, TTC38, TTLL12, TUBB, TWF1, TWF2, TXN, TXN2, TXNDC17, TXNDC5, TXNL1, TXNRD1, U2AF1, U2AF2, UAP1, UAP1L1, UBAP2L, UBE2D2, UBE2L3, UBE2M, UBE2NL, UBE2V1, UCHL1, UCHL3, UFM1, UGDH, UGP2, UGT1A6, UMPS, UPF1, UPP1, USH1C, USO1, USP14, USP15, USP47, VAPA, VAPB, VARS2, VASP, VAT1, VBP1, VCL, VCP, VDAC1, VIL1, VIM, VPS29, VPS4B, VTA1, VTN, WARS1, WDR1, WDR77, XIAP, XPO1, XPO5, XPO7, YARS1, YWHAG, YWHAH, YWHAQ, ZC3H15, ZCCHC10, ZNF207

Column: 204_2022_3318_MOESM1_ESM.xlsx-regulated_spots_DIGE-Unnamed_1
Caption: Supplementary file1 Table S1: Proteomic evaluation of secretomes from control and mycotoxin-treated cells, investigated in 2D-DIGE approach. Ratios of paired samples (mycotoxin-treated cell supernatants/controls); bold values represent proteins with at least 50% fold-change between treatments (XLSX 14 KB)
Genes (15): ANPEP, APOA4, ATP5F1B, CCT8, CDH1, ENO1, GALM, GSTM2, HBB, HSPA5, MDH1, PEBP1, SERPINA3, TPM1, TPM2

Column: 204_2022_3318_MOESM2_ESM.xlsx-DIGE_protein_identification-Supplemental_Table_S2
Caption: Supplementary file2 Table S2: Identification of proteins in spots from DIGE-experiment. Spots had been selected from 2D-gels based on their regulation (see Supplemental Table S1) and proteins identified by LC-MS/MS. For position of spots in the gels see Fig. 1 (XLSX 12 KB)
Genes (16): ANPEP, APOA4, ATP5F1B, CCT8, CDH1, ENO1, GALM, GSTM2, HBB, HSPA5, MDH1, PEBP1, SERPINA3, TAGLN, TPM1, TPM2

Column: 204_2022_Article_3318.nxml--Official_gene_symbol
Caption: names of the respective proteins (UniProt database); for full names, see Tables 1 and **5**  Proteins in the secretomes of intestinal explants (n = 5 for 2D-DIGE; n = 3 for label-free LC–MS/MS analysis) which were differentially regulated due to exposure to NXATP5F1BHADHBMAOAPHBVDAC1ATP5PDALDH18A1ATP5F1AATP5F1CSLC25A5LOC100156879PCK1STIP1CCT8APOA4ACTN2DESHBBPEBP1GSTMFABP1HSPA5MMP1
Genes (22): ACTN2, ALDH18A1, APOA4, ATP5F1A, ATP5F1B, ATP5F1C, ATP5PD, CCT8, DES, FABP1, GSTM2, HADHB, HBB, HSPA5, MAOA, MMP1, PCK1, PEBP1, PHB1, SLC25A5, STIP1, VDAC1
